Source: Rummagene, which extracts columns of genes from supplementary tables. Genes are given as human symbols even where the study used another organism, and not in the table's order.

Genes (10): F12 F5 F11 F2 F9 F10 F3 ATP5PF F8 F7
Column: ijn-15-1517.nxml--Formulation_No
Caption: layer. The DH-TENV formulations were superior to the DH solution regarding all permeation parameters (**Table 3**)  Ex vivo Permeation Parameters of DH-TENVs Formulation versus DH SolutionF1F2F3F4F5F6F7F8F9F10F11F12F13F14F15F16F17DH solution

Paper: PMC7065716
